Paper: PMC8410828
Source: Rummagene, which extracts columns of genes from supplementary tables. Genes are given as human symbols even where the study used another organism, and not in the table's order.

Column: 41598_2021_Article_97013.nxml--Gene
Caption: on the genes involved in ribosomal proteins. Our RNA-seq data showed that expression of 1**4**  Expression of ribosomal proteins from RNA seq dataRPL30RPL37ARPS14RPS19RPL7ARPS12RPS11RPL32RPL10ARPL19RPS29RPL35RPS5RPS21RPL27
Genes (15): RPS21, RPS29, RPS14, RPL27, RPL35, RPL7A, RPL10A, RPL19, RPL32, RPS12, RPS19, RPS11, RPS5, RPL30, RPL37A

Column: 41598_2021_97013_MOESM2_ESM.xlsx-Excel_File_Table_S1-gene_symbol
Caption: cells at ALI day 14 indicating the well-differentiated state of the cells (Supplementary Fig. **S1**)  Supplementary Information 2
Genes (194): PDP1, CYP1B1, RPL32, NFKB1, GCLC, CARMIL1, MAGT1, GPATCH4, MSMO1, HAUS1, TMEM50B, NQO1, RASGRP1, WASF2, ZC3H12A, PTAFR, PSTPIP2, ANKRD66, FAM91A1, RPL7A, SYPL1, ARL5B, NFKBIA, NFKB2, NAMPT, SNUPN, ME1, IL1RN, RND3, ATG16L2, TCIM, RPL19, ZNF648, SLC35A3, KRT5, RPS11, TLR2, RPS12, RARRES1, UBA3, TGM1, RPL10A, ZBTB46, THBS1, RPL27, GSK3B, SLC39A8, BMP2, TIPARP, CSF1, RPS14, NDUFS5, CSF3, YWHAG, PPARGC1B, CYP4B1, SQLE, ANPEP, TPM2, BPIFA2, IRAK3, TMPRSS4, CXCL6, HMGCS1, ATP5MC3, RNF144B, CASC3, GNAI1, POLR2I, NDUFC1, TTC9, TWF1, SERPINB4, ALDH1A3, CEBPD, CXCL5, CYP1A1, UQCRQ, SERPINB7, DUSP1, ERO1A, CILP, SPCS3, COX7A2L, RPS5, NGLY1, STC1, GSR, IL1B, DHRS9, CEACAM5, PPP3R1, RPS29, MMP9, MT-ND4L, SLC44A2, UBL5, C21orf91, SACK1E, AGR2, GATA6, JTB, MCU, IFNGR1, RPS19, UBE2J1, SMIM19, MAL2, PPIL3, GPX1, MT2A, SCGB3A1, SLC12A2, EIF6, PFKFB3, LRATD2, CCL20, CRLS1, LIF, KCMF1, UBE2D2, RPL35, NCOA7, GJB2, SIX2, SOD2, RPL37A, MT-ATP8, UHMK1, ALG2, UGCG, SERPINB3, RPL30, SRPRA, SCGB1A1, PLAT, PTGS2, TMSB10, SLC11A2, ITGB8, ALDH3A1, BID, DHX40, CNOT8, LDHA, USP14, PDCD5, KRT15, TNFAIP3, SLC7A11, EIF1, BCL2A1, EMC2, TES, SLC26A4, AMIGO2, GCLM, DCAF7, CXCL8, PEG10, MT-CO2, ATP1B1, H1-2, SLC6A14, SKIL, BIRC3, LDLR, TNIP1, MIA2, CXCL1, PGD, INSIG1, GPNMB, FBXO46, PREB, VNN1, TXNRD1, GCNT3, SMAD5, ANKRD1, MT-CO3, MCOLN3, EID1, GNB2, RPS21, CLIC4, SLC25A29, SGPP2, CXCL3, STARD4, COXFA4L3, PTGES3, RAB12, DDIT4L

Column: 41598_2021_97013_MOESM2_ESM.xlsx-Excel_File_Table_S1-Gene
Caption: cells at ALI day 14 indicating the well-differentiated state of the cells (Supplementary Fig. **S1**)  Supplementary Information 2
Genes (189): ATP1B1, DHX40, PFKFB3, TES, JTB, UGCG, SNUPN, SLC44A2, TGM1, UHMK1, RAB12, IRAK3, ATP5MC3, AMIGO2, NGLY1, CXCL3, RPS12, RPS19, CEACAM5, GCNT3, YWHAG, ARL5B, MSMO1, NAMPT, ALDH3A1, CARMIL1, GPATCH4, PTGES3, TLR2, PEG10, SLC26A4, C21orf91, ZBTB46, UBL5, SCGB1A1, RPL37A, IL1B, LDLR, RPS29, BIRC3, CILP, RASGRP1, GPNMB, GATA6, PPARGC1B, USP14, IFNGR1, ZC3H12A, STC1, KRT15, ATG16L2, ME1, BID, CASC3, BCL2A1, ALDH1A3, SLC39A8, ZNF648, RARRES1, CXCL8, CRLS1, RPS14, GCLC, UBE2D2, VNN1, HAUS1, KCMF1, CEBPD, GNB2, SMAD5, GSR, MT2A, GNAI1, FAM91A1, NFKB2, MCOLN3, COXFA4L3, SLC25A29, RPL7A, RND3, TXNRD1, CXCL5, SIX2, SKIL, GSK3B, TIPARP, ANPEP, SLC6A14, MMP9, RPL27, FBXO46, TPM2, SERPINB3, PREB, MAGT1, ERO1A, DUSP1, PLAT, TCIM, SLC35A3, EID1, CYP1B1, NCOA7, RPL30, NFKBIA, NDUFC1, DHRS9, H1-2, CSF3, TNIP1, CLIC4, SGPP2, EIF6, PTAFR, ALG2, RPS21, SMIM19, CNOT8, TMEM50B, TTC9, THBS1, MCU, RNF144B, SERPINB4, IL1RN, PSTPIP2, UBE2J1, POLR2I, RPL10A, PDP1, WASF2, LDHA, CSF1, INSIG1, LRATD2, RPL32, EMC2, SQLE, PGD, TMPRSS4, TNFAIP3, STARD4, BMP2, PPP3R1, RPS5, NQO1, SPCS3, RPL35, SLC12A2, TWF1, CYP4B1, PDCD5, NDUFS5, SRPRA, CCL20, SLC11A2, CXCL6, GCLM, MIA2, RPS11, LIF, UBA3, GPX1, AGR2, ANKRD1, SERPINB7, SLC7A11, RPL19, CYP1A1, DCAF7, GJB2, HMGCS1, PPIL3, DDIT4L, SACK1E, NFKB1, MAL2, TMSB10, EIF1, SCGB3A1, KRT5, BPIFA2, PTGS2, COX7A2L, CXCL1, ITGB8, UQCRQ, ANKRD66, SYPL1

Column: 41598_2021_97013_MOESM1_ESM.docx-2-Gene
Caption: cells at ALI day 14 indicating the well-differentiated state of the cells (Supplementary Fig. **S1**)  Supplementary Information 1
Genes (24): WASF2, NFKBIA, KRT5, SOD2, TNFAIP3, COXFA4L3, ATG16L2, SERPINB4, GCNT3, NDUFC1, GSR, CXCL1, ALDH1A3, PTGS2, EIF1, EMC2, DHRS9, TCIM, ANPEP, RPL30, RAB12, SLC25A29, KRT15, TTC9
